Gene lists read by software from the paper's tables and supplementary files (Rummagene). Names were converted to human gene symbols, whatever the organism studied; row order is not kept.

Genes (12): C4A, C3, C5, C7, GPANK1, PRB3, BAG6, C6orf47, CLIC1, MSH5, C6, C2
Column: es5c03513_si_001.pdf-0-Unnamed_0; es5c03513_si_001.pdf-1-Unnamed_0; es5c03513_si_001.pdf-3-Unnamed_0

Paper: PMC12392743
